Gene lists read by software from the paper's tables and supplementary files (Rummagene). Names were converted to human gene symbols, whatever the organism studied; row order is not kept.

Genes (619): AMOT NCAPG WWP2 TNRC6B KAT6A UHMK1 SPON2 PSMD11 ZNF436 SPATA13 NEIL2 TMBIM6 SLC16A3 AMH CRELD1 VIRMA CLDN4 PDE12 NIP7 LEO1 KTI12 PFDN6 ATRX OTOS CSAD ZCCHC9 MACIR C3orf52 CEP135 BEX1 ZNF652 ABL2 RNF6 SURF4 PRDX1 ZNF354C TTI2 EIF4G1 TAF5L ZNHIT3 ZNF746 FNTB SLC38A2 METTL25B EFR3B DYRK2 ZNF430 ZBTB9 MYO1B FLRT3 COL11A2 CEP76 UBP1 PDCD2 RAB9A CLP1 UBE2L3 CEP152 SPIRE1 SNIP1 ATP7A DUSP14 NREP UCN2 SERBP1 PRKDC RAB5IF ELOVL4 WDR36 HSPE1-MOB4 MLH1 PRNP IQSEC1 ACBD5 MTERF1 SRSF6 CTR9 PKD1 GBF1 LSG1 PANX3 SHROOM1 ZNF655 WDR43 SEPTIN7 RNF145 DUSP9 DCAF4 TCF7 POLR1C UTP3 NCOA5 SAMD1 FAM219A THAP7 CASTOR2 TBCC HOMER1 EVC FNDC3A UBE2I GPATCH11 HSPH1 SNRK SIRPA RRS1 FBXL14 IGF1R SLC25A44 RHOBTB1 KMT5B POU3F3 ABCC5 DISP1 MAT2A BTBD7 MBOAT7 SH2B1 ZNF35 MBD1 ZNF669 POGZ SLC35D1 NFRKB LRRC58 FGFR1 GLIPR1 FLNC PUF60 RPS4Y1 HSPA1L SETMAR MTCL1 PRR7 ZNF543 GMEB1 CENPL CASP2 ADCY7 UTP23 KDM5D ZBTB6 NOG ADAT3 PLXNB1 PRKAR1A DDX3Y FLNA ATG16L1 GCC1 NHSL3 IP6K2 TTPAL ID4 SYNE1 TRMO DNAJA4 GPR135 CDC25A NFIA SUCO EIF6 GPBP1 BRPF1 MTF1 SNX22 ATXN7L2 PDP1 DBR1 RNF217 AMIGO3 WDR4 PREPL ZFP82 ZNF814 MON2 POLE3 ATP10D AEBP2 PRDM2 RAB34 STRIP1 ITGB7 H4C8 KCTD5 TASOR2 WFS1 ZNF749 ARMC5 SMOX SYNCRIP TRNP1 RBM12B MARK2 LUZP1 RBBP5 SLC30A1 ZNF451 CHAD ZSWIM1 RNF14 NFXL1 GNL3L ACTRT3 SOCS6 PSMC2 PARD6G ZFP37 ATXN2L TERF1 TRIM32 RASAL2 H2AX CSK GAR1 APBB3 URB2 CCNE2 ZNF189 ZNF638 NAP1L2 RANBP6 HBS1L LANCL2 SCAF4 FBXL18 ZNF74 SLC9A3 ULBP3 ELP5 GCNT1 SHISA2 CYP51A1 POLR1G CABIN1 MTERF2 MGRN1 NUF2 SLC38A1 ZNF154 DEDD2 NFE2L3 MUC1 ZNF417 TFAM CCDC77 ZNF416 HYCC2 SOX5 REV1 JMJD6 CDK11B UVSSA NFATC2 ZNF583 FBXW8 GEMIN7 DIO2 TCF7L2 EPCAM RRBP1 CDH19 SMG8 ZNF527 PIGW GBA1 ZNF699 SLC26A6 PSMC3IP ZNF776 TACC2 RHOBTB2 EFHD1 BRI3BP ZNF2 PAM FOXM1 DBNDD1 RAB5B RNF111 C5AR2 PLCE1 HSP90AA1 PWWP2A SLC39A3 MORF4L1 ALMS1 TSC1 SREK1 VARS2 EIF1AY TAFA5 ZBTB39 SPATA20 AP5S1 DIPK2A KRR1 ADRA2C ATF5 ZNF777 ADD1 UBE2S KIF23 SFPQ KLHL11 EIF2B4 GAS2L3 USP42 TMEM41A WDCP MTHFD1L ZNF644 IL17RE PSMA4 CCN1 NME1-NME2 CAMK2D GMPR2 AQP5 TMEM127 PSMA1 ATXN7 NICOL1 CDK5RAP3 MAML3 KBTBD8 ARHGAP5 ZNF547 ZNF385A AKAP9 MAGEL2 NSD1 UGDH HEXIM1 ZNF426 AHI1 DIDO1 EIF1AD RND3 IHH TIMM29 SBNO1 SSR4 ARL17A GSE1 GPR27 IARS1 NAP1L3 CST1 TIMM23 DST BCLAF1 PHB1 SERTAD4 COPS7A ATAD2B CELF1 FBXO45 PXYLP1 CCNT1 DDI2 PLEKHA1 EP300 CPEB4 RBM4B CDC6 RNF146 MIS12 NOL9 ZNF121 TSPYL4 NFYA CDK5R1 RPL13 LEF1 SREBF1 SDHD NME1 TFIP11 ZNF317 PLSCR4 FLVCR1 UTP25 ARHGAP12 LDHA ZNF461 ZNF462 GCNA PDE4DIP ZNF689 SACS EBPL RREB1 SMCR8 PSAP TSPAN4 AGAP9 RXRA MDN1 DDAH1 EMC1 MAX TPD52L2 POLR2A TAF1C SRPK2 OGT PODNL1 SLC25A3 SOX8 SLC43A3 WDR13 ZNF600 LNPEP SMG7 USP9Y ZFX NPIPA3 JRK ZC3HAV1L EFNB2 ATP8B2 UHRF1 ANKRD12 THYN1 FASN DLX5 WIPF2 SCD CDK17 HCFC1 PRR5 ING3 SF1 PEG3 SMPD3 RUNX3 JADE1 ZNF17 GPR75 IMPDH1 NPW NADK2 CENPO NGLY1 CTU1 MAZ INTS6 NLGN3 COMMD5 COX20 CACYBP CASP3 KIAA1549 ZNF587B H2BC11 GTF3C4 PDPK1 SOX6 CTDP1 DIS3L IFITM10 KLC2 FRAT2 HNRNPF HMGCS1 CD63 MORF4L2 ATP2C1 NECAP2 PLEC ZNF512 MEPCE BTBD3 LTB4R2 TRIB2 PSIP1 OTUD3 BDP1 RTL5 PRAG1 CYB561D1 FGFRL1 TRAPPC1 TFB2M SEH1L ZNF587 HOXA6 ING5 TAOK1 RAD54L NOP2 BEND3 SESN1 TNFRSF25 PCDH10 AMPD2 EPYC BBX MRPL39 BCAT1 EXO5 ZNF561 DYRK1A ZNF549 NEDD4 MED4 GSPT2 DDX28 RIN1 MISO1 FOXL1 MOCS3 TMEM268 MIDN RCC2 RNF40 SLC39A9 DDX47 QTRT2 MCOLN3 ZKSCAN2 AKT1S1 SPSB2 C2CD4C ACACA NOL12 EWSR1 ZIK1 MKI67 SNAI1 RIF1 ZNHIT2 SETD6 GLI2 MAB21L2 RAMAC CLEC16A REST IRX5 SEC13 VDAC2 EXOSC6 CHD1L RPL36A UTP15 FKRP TMEM184B ENGASE WDR37 ZDHHC4 ASTE1 CDCA8 EPC1 SRRT PTK7 YTHDF3 ACTG1 CHML AKAP13 SRP19 IRX2 PPAT ZNF470 USP14 CHKA TOR1AIP1 NUDT16L1 PCSK1N OSBPL7 FEM1A NT5DC3 FITM2 ZBED6 ZNF134 FASTKD5 SNAP25 ZNF597 COL6A3 AAR2 MBLAC1 C1D TMPO MAP3K4 EIF5 ZFHX3 CRCP NEMP1 CEP78 MARS2 TMEM64 DOHH RFLNA ZNF408 HMGB2 MTX3 METTL17 DKK3 FUS CORO2B EMC8 SLTM PRDM11 CMTR2 LRIF1 FAM156A SLC35A2 PHAX PEG10 ZNF207 ERV3-1 PPP1CA DDX20 SMAD1 S100A13 YAP1 HNRNPDL PYGO1 CFAP410
Column: pgen.1006307.s004.xlsx-Down-regulated_genes-Gene_symbol
Caption: transcripts (representing 622 genes) were down-regulated and 1373 transcripts (representing 1215 genes) were up-regulated (**S2 Table**)  Gene expression in growth plate chondrocytes and motif analysis.(XLSX)  Click here for additional data file

Genes (1211): RETN ING4 TPM1 CTAGE8 HRC PDE4B LYRM9 LIFR AGTRAP MYMK SLC7A8 ECE1 SHMT2 CAVIN2 ETFA PAQR8 SNCA ACKR3 SBK2 GAS2 CCL22 AMPD1 SGCG IFT43 ITPK1 HYAL1 PI15 SLC10A3 IFI30 RPS24 NCOA7 PDLIM5 LDB3 BBLN PUS3 CASQ2 MYOT METTL23 CCDC32 C9orf72 EPS15L1 EPS15 MRPL52 SMTNL2 PGAM2 CEPT1 TAOK1 LTAP1 ABCA7 DUSP26 TNFSF15 RUFY1 GPR84 TNIP1 CD79B IL34 PITX1 MYL4 CLCN5 MMP12 ADORA2A MPO STXBP2 MYOM2 BCL3 GPRASP1 EREG DNPH1 GBP2 STEAP1 REX1BD NADK2 NKX3-1 NBL1 IER3 PTX3 CASTOR2 NPAS2 MTHFD1L RBMS3 MUTYH VCAM1 NCKAP1L RAB11FIP3 GREM1 TRAF1 ARHGEF2 CD37 MYH14 CHRNA1 CDYL ATG4D MGAT3 PRR13 PPARG FXYD1 NMRK2 SLC50A1 ZP4 FCGR2A CAV1 SYTL2 ASPH DCN OLR1 RGS1 ARHGAP27 MYOD1 SSPN IL1B TMEM51 PSMB8 HBA1 ATP6V0E2 FGFR2 ELOVL7 ATP2A1 TNNT2 WDR5 TOM1 FABP4 TOR1AIP2 CAND2 MTURN MYOM1 HBG2 IFTAP TMEFF2 TNFAIP2 DENND2D A1BG RMND1 SH3BGR DUS2 ACTN2 LPP BIRC3 NOS2 RAB29 SLC1A5 B2M STX4 FUS CXCL1 DDR1 GPX3 MAMLD1 SLN IL23A EDA ANXA7 HCK CHRNB1 MTHFD2 MRPS21 STAT5A FILIP1 RBM24 IGSF3 SCHIP1 CLEC1A ZFP36 IFIT3 MGST2 CEP112 RPL9 CBY1 AK3 HDGF IFNAR2 PLPP3 GNG8 TNNI2 BRD9 MAPKAPK3 ADAMTS8 OLFML1 FAM174A GMDS LMO2 SCT GSN MON2 CPNE1 QTMAN PRSS33 DPYSL2 LAS1L CDKN2D CXCL8 ZNG1A DPP4 PLPP6 GPBP1 SMIM19 CALCOCO1 WSCD1 TMEM130 CDK11B NR3C1 CD40 SAMSN1 COL6A6 IGSF11 TNNI1 ABCA5 GAMT PHB1 TMEM120A SSTR2 NDUFS5 PDPN IL36RN SLC39A8 LURAP1 PRR5 MSANTD3 MVP CD8B HLA-F LYPD3 LY6H MCRIP1 SMIM29 CTAGE15 SQOR HDAC7 BDKRB2 KRABD5 ECRG4 SRPK1 LYN CCL14 NRP2 NFKBIB SMIM1 SOD2 CCDC28B ZFTRAF1 PPP1R27 APOL4 DACT2 TACC2 SRSF12 MPP2 TYMP RBPJ CFLAR RNF146 TAP1 PINX1 ISG15 MYF6 HDAC9 ABLIM3 AKR1B1 MYF5 MEF2C TMEM134 MEF2B SMPX RDX MSC PTGR1 CSF3 GRAMD2B CACNB1 MIA2 SYPL2 POLB CASQ1 PNRC1 GBP1 ANAPC13 ITGB1 CD274 YWHAZ SLC7A7 TGIF1 RHOF BIN1 RASGRP1 UBE2E3 CSNK1E FBP2 EVA1C HBM FBXO11 CPED1 RNF145 LY96 GFRA1 GRINA HBZ S100A3 TNNT1 SLC28A3 PRNP SPSB2 CELF2 GOLGA8B HLA-C IKBKB B4GALT2 TMEM52 PRG4 RPS29 SERPINA3 TCEAL9 HJV GTPBP2 CREM PIGP DTX2 APOBEC2 UBE3B SET NGF ACADS CARHSP1 EEF1D GJA4 GATM STRADA PRR5-ARHGAP8 IL2RG ST7L ANAPC16 NIBAN2 NKAIN4 PTPRCAP STEAP1B G0S2 VGLL2 SGCA EGFLAM PLA2G2A TMEM35B AIF1 COXFA4L3 EZH2 CD83 SDHAF4 ENOX1 TCIM CXCL16 DEFA1B IRF2 PTPN2 SELENBP1 PRG2 TCAP CD164 NDUFC1 GBP3 CCDC102B TMEM182 POLR1H STAC PHLDB3 LAD1 DAG1 CCL4 ASB5 SLC11A2 REM1 ELP5 HSPB2 DMD SPI1 ATG7 ASCC1 LRMDA ADAM15 FLVCR2 LYAR OXTR TK2 ENTPD2 DTX1 PDE8A NR1D2 HBE1 S100A8 PSEN1 C1S EOLA1 CHODL BRMS1 HPGDS ZNF483 RETREG1 STARD8 AFAP1L1 DNAJB5 BEGAIN APOE MAP2K3 PDCD6 CCRL2 UBE2L6 TMEM205 RPS4X TMCC2 GUK1 TMEM230 EPN2 NAP1L1 LHX9 NINJ1 CCL20 TMEM176A OLFML2A PLAAT4 CMPK1 FGFR1 CFB OSMR GCH1 NIBAN1 IL3RA PENK ALAS2 GPX4 USP6NL RALGDS ZMYND8 CCDC69 LGALS3BP CHI3L1 SMN2 STRA6 APOL3 CCPG1 ZBTB17 DNAJC12 SRL HLA-E LYPD1 RNASE1 SELE PIGA RGR PDE9A NFKB2 UBE2H MMP3 ANKRD1 TAFA3 S100A9 SP6 ACTG2 PLSCR4 CXCL14 ADD3 ORM1 SERPINB1 P2RY6 CBX7 SLC6A8 CD55 NT5C3B GALNT17 ARHGEF35 MBP UNC45B COX14 BLVRA FHL1 BCL2A1 ARL6IP4 ALDH1A2 NLRP1 STAC3 ACTA2 CA11 LMNB1 TCF7L2 EHBP1L1 CCN4 RAPSN YAP1 MAMSTR CFH RNF41 WNT2 MAPK8IP3 ACTC1 ARHGAP24 PSMB10 ICAM1 MAP3K7CL IL10RB CXCL12 APOBEC3C CACNG1 RFX5 BLVRB GIMAP4 IL32 CGNL1 RPAIN ENPP6 LCN1 LCP1 NFKBIA APBB1 CMSS1 MAZ POLR3GL DTNB CCND3 FNTA DRAM1 SERPINA1 GFRA3 ISG20 PPP1R1B PRORP CKLF DYSF MYL6 ISLR ATAD2B CFHR1 ASS1 ADPRHL1 MUSTN1 PID1 CCL3L1 NIPA1 STAMBP C1QA VSIR COX7A1 IAH1 RGS3 ZC3H12A CYB5D2 DCPH1 PSD3 DOK5 ARHGEF5 LCN2 SHISA5 STRIP1 CXCL3 ITGA7 TLR2 CXCL5 MYOM3 SBSN DHX58 CHMP2A MAPKBP1 PLEK ANK2 LAT TSPAN33 PRR7 CORO1A ZNF32 SMTNL1 MYH3 SEPTIN4 LYZ WFDC2 TNNC2 IP6K2 HSD11B1 ZNF160 IL36G GRAMD1A MEOX1 TAGLN3 ADGRD1 APOLD1 THYN1 CHI3L2 TPM2 AURKC CREB5 ACTN3 SYNGR2 SLC39A14 CA3 PARK7 RBP5 DBI SPG21 ST3GAL4 COA1 TCF7 PLAT HCLS1 TGFBR3 SRGN DES SH3D19 RGS16 PRR32 LIAS YY1AP1 HSD11B2 ITGBL1 TRPT1 SLITRK4 INTS9 IDH3B MTHFSD C1RL PAX7 SDCBP2 SLC7A2 ABCB7 CFAP69 NOD2 TYROBP MYBPC1 SINHCAF AKR1C4 PFKM ETHE1 ADIRF SNX21 PRKACA LRIG3 DMTN CD53 CYSTM1 TMBIM1 REXO4 SLC37A1 IFNGR2 FGL2 TBCEL COX6B1 SEMA4B DMTF1 SHD CHRND SCN7A C1QC ISCU SEPHS1 PPCS PTGS2 KCNMB4 CSF2 SPATC1L PYGM FAR2 TNFSF10 DENND3 EMC2 GLIPR2 CLEC2B ZFPM2 TTYH2 FMC1-LUC7L2 COX4I2 MARCHF9 QPCT JUP ADAMTS9 CSF1 TBC1D10A SERF1B PACSIN2 HSPB3 IL33 SLC16A4 TNNC1 UCP2 HARS1 CSRP3 SRPK3 PI4KB DEDD RILP LRRC49 HLA-B AKR1C3 IL1A MBNL1 BID RAB5B RARB ATRN NTM TGIF2 PNMA8B IL1RN POLR1D SYNPO2L ARPC2 CDIP1 WBP2 SERPINB9 ACO1 GPC4 CXCL10 PARP10 DEPTOR PML KLHL40 SPIRE1 IL10 SLC15A3 MMP1 CD59 MAD2L2 TPSAB1 GAS7 CCL4L1 ITGB2 PAOX MYO1B NAPRT KLHL41 DRAM2 FLT3LG TNF ACOT7 ZC4H2 PLEKHG4 C1orf54 CHMP5 RNF144B RPL31 SPATA19 STEAP2 CXCL6 LPXN GNA15 AKR1A1 RAB13 PCED1A MYOZ1 LMOD1 RAB18 SLC8B1 MADCAM1 OTOF TIMM17B TNC GSAP DHRS7C MYOG R3HCC1L KLF11 PPP2R3A C1QB ALOX5AP ADGRG1 CIZ1 SNX3 SYNJ2 CD82 AGPAT1 EPB41L3 RPL3L TRIM54 ARHGAP36 ELN IL6 PUF60 FTH1 CHRNG HSP90AB1 ETS1 RARRES2 CUX1 ARHGEF16 CAV2 CFL2 EPHA2 AKR1C2 LHFPL3 PANK2 AHCYL2 LIF TBX15 GIMAP5 MOCS1 FGF7 CPA3 BAG6 POPDC3 CKM RAB24 MYL5 SRPX SMAD7 PPP1R12A ARRB1 MPST MB ZNF644 TSPAN4 CNIH4 ALKBH6 RBP1 FAM110B LTB IFI6 RASSF4 CPD NRGN WBP1L GPR37L1 ZNF277 TNFRSF6B GMFG CHLSN MMP10 PSME1 DRC11 CD74 WFDC10B CD46 LRTM1 ARHGAP15 N4BP2L1 SP1 TRMT2A HIC1 USP13 CITED1 CTAGE4 PLAAT3 IFITM3 GRB10 BMP6 LRRC39 BATF EFHD1 MYBPC2 VCAN BBX IL15RA SLC13A3 TNFAIP6 IL24 GUCY1B1 FAM229B APOC1 ICAM2 PTPRA PKN1 PCCA MSS51 ARHGEF7 ZNF423 RCSD1 PLP1 PROCR SLC29A4 SLC25A3 CD48 WHR1 HEYL TNNT3 SATB1 AHNAK ULBP2 RTN4 GASK1B MPRIP CSNK1G3 DEFA3 NIT1 RXRG IRAK2 SMAD3 KIAA1217 SAA2 SELENOM CYB5R2 SLC25A28 PIK3R1 TMEM176B NEB KCNE5 BLCAP MYBPH SLC22A3 PTPN12 SLC4A2 DKK2 HIPK3 MFAP5 ABR ATP6V0C SMYD1 TCEAL1 CYTIP PFDN5 ALDH1A1 LSP1 LIN7B ASB12 CDH15 TNFRSF18 RPS6KA2 APOL1 ZNF430 PLEKHA4 NES JDP2 TREX1 CAPN3 FNDC5 ARFRP1 EHD1 SRI SIRT2 ZEB2 BCAR1 FLOT2 FGR HLA-DRA PPFIBP2 PI3 SLC4A1 CCDC77 PCBD1 TPPP3 TNFAIP8 A4GALT CNTFR ITGB1BP2 RBP7 SUPT5H ST6GAL1 DNM1L PLAGL1 ALAS1 PPHLN1 ABTB1 FN1 NEGR1 MYOZ2 TRIM63 NDP TESK2 MPZ CLC HCST SAMHD1 HBQ1 NEK6 CCL3 NDUFB8 CTDP1 HBB RAB34 CCL21 C2CD2 NEXN PLPP7 PITX3 CCDC80 CSDE1 BTN2A2 CD14 PDE1A NECTIN2 MYL6B PLAU LMOD2 PSMA6 SLC43A3 NPM1 SLC22A1 ANAPC11 C1R GYPC TMEM54 ZNF385C PMP22 TNIP2 PTGIR ASNS SLCO3A1 PSMB9 RFX8 LRRC32 MSTN NFKBIZ MYLK CTPS2 CCL8 PI16 CAV3 IGSF10 CDK16 OPTN CASP4 ARL17B DCAF6 PPP2R5D CRTAC1 MARCHF3 HPCAL1 S100A6 HOXD8 PSEN2 TPSB2 CSF2RB IFITM2 PTPRD PCBP3 RAP1GAP RHOU KCNK2 ZNF385A CHRDL2 RBM43 SEPTIN8 INHBA APOD TFF3 TNFRSF4 ADM2 TINAGL1 TMOD1 CTSS BCHE MYL11 CYP1A1 CALM2 ITPA NMI GIMAP2 CHURC1-FNTB SMUG1 XIRP2 SAA1 COX5B ENO3 LAMB3 ATAD3A CCL2 TMT1A RNF214 GCG FCER1G ATP1A2 NHSL3 MYH8 FAS MYL2 RTN2 IL20 TSPAN15 TMEM177 POU2F2 CCK EIF4EBP3 JPH2 ADAMTS4 GPIHBP1 BIRC2 TPM3 UPK3BL1 CD44 CRYL1 TLCD1 CLDND1 CASP7 PTP4A3 MYL1 PSMC3IP COX6A2 SLC43A2 CAMK2G SEMA5A CD200 IFNK DPH6 CCR7 TAPBP IGF1 BPGM F10 PARVB AHSP MLH1 AKR1C1 BTN3A3 NNAT GIMAP7 CD36 ST8SIA4 STRADB CCL19 ADRB2 TULP3 ITGAV CCL5 CCL4L2 NPAS3 SCARA5 PLXNB1 MIF4GD RGMA DCAF8 ELMOD3 UBE2E2 KCNN3 SDC4 FITM1 CLSTN3 WDR83 GSDME IGSF8 EDN3 CFD DEPP1 BACC1 VPS29 PLGRKT JSRP1 RASA1 ARMCX2 PCDH1 MEPCE PDGFB ME3 RAET1L MUC1 SPP1 BLOC1S1 ERG CTSL NDUFB1 L3MBTL4 RAP2C ARRB2 ACHE TNFRSF1B PDZK1IP1 HID1 PCBP2 CYBA APLP2 ANGPTL7 ATP5F1C CX3CL1 SERF1A FOLR2 POC1B KCNJ8 ABCA8 LRRFIP1 HSPB6 MELK CLEC2D CD248 SERPINB2 IFITM1 ADGRF5 CXCL2 DIAPH3 SLC27A6 SLC25A37 NPY AZU1 CD99L2 PPP4R4 FXYD6 HBG1 NCK2 HBA2 HLA-DPA1 IL7R IL4I1 GPX1 MTFP1 HDAC10 ZNF652 MACROD1 PDE4DIP RNF14 RPL11 WTAP GPANK1 IGSF1 CALML6 HIVEP3 SIPA1 LAPTM5 MMP13 BBC3 FBXW7 HAS3 SMG6 LEMD2 ELF3 HOXC10 NNMT ZNF559 TMEM38A ACTA1 NTPCR LYRM4 ZNF226 PERP SELENOW FAM117A
Column: pgen.1006307.s004.xlsx-Up-regulated_genes-Gene_symbol

Genes (532): SPATS2L ZNF3 RAB24 LLGL1 GPAT4 NUMB VPS4B FBN2 UCMA VDAC3 PDS5A OGT ENPP1 FN1 TOMM20 ARIH1 B4GALT1 TAGLN2 COL11A2 RPS6KA3 LAMB3 PDLIM2 CRELD2 ANGPTL2 RBM39 BIN1 EIF3M MDN1 NR4A2 PRDX1 GOSR2 NAXE SLC3A2 CEMIP2 FAM120A C22orf39 MTHFD2 GPBP1 COXFA4L2 YTHDC1 SLC27A3 CD55 RAB34 MRPS25 GRAMD1A CCNI HMOX1 SEC23A FXYD1 CAPN2 SRPK2 P3H1 FXYD6 BAX FLNB MTMR3 LIMK1 VEGFA SREBF1 NAP1L1 RPL10 PLEKHA4 NCOA5 TXNL1 PSMD2 RHOBTB3 VAPA MYH9 TFRC PENK PCBP2 TPRA1 RIOK3 UTP11 CREBBP VASP TM9SF3 CPNE1 DSE PLAUR SLC16A3 SRRM1 MSANTD3 RCN2 IGF2R PAK1 TENT4A SAR1A TCTN3 CHTOP ISY1 TNC HUWE1 FDFT1 COL11A1 CPQ P4HB FAR1 MFGE8 AK2 ABI2 REXO2 HNRNPC CRY1 TBC1D17 TP53BP1 KAT6B DDR1 ECRG4 RSRC2 RPS9 SMARCA5 MED12 SULF1 TPM1 ILF3 CTNND1 SLC20A1 LYRM4 CLPX PHF1 TGFBR1 RPLP1 ANKH HERPUD1 IL1R1 THYN1 DAD1 FUNDC2 DLST GLIS3 REV3L ISG20 ITGA5 SMAD3 TAPBP CCT3 SRPX NUP35 RBM19 ETFA PSMD8 ACAN PSMA4 PSME2 PTCD3 NDEL1 TGFBI RPS8 SPEN ENO1 ZMYM2 GABPB1 AMPD3 CSGALNACT1 PPM1G WSB1 SSB FHL1 FAM50A HNRNPR SUPT5H RPL24 SEC11A RNF181 TRAPPC3 PAK1IP1 MSH6 COPA CDC37L1 FADS2 IFNGR2 RPL13 PLAGL1 PHAX HBS1L COL4A1 POSTN LRRC8A PPP2R5B SNX17 IRF1 PUF60 RPL3 MBIP LUC7L HDAC3 SAT1 SULF2 CIC NFKBIZ RABGGTB METAP1 TSPYL2 PNN MBNL2 PNPLA8 TNIP1 GMDS PSMC5 CDK7 FKBP10 GRK5 HGS MYLIP UBE3A OSMR CDC16 FBLN7 SCUBE2 SRRT MYO5B SAMD4B FHL2 PSMA3 MLLT10 RPL4 NPAS2 EHBP1L1 BABAM1 DOCK7 PNPLA2 MEAF6 LSM14A WSB2 ZFAND5 SNX9 GOLGA2 FGFR1 COPZ1 INF2 MON2 PER1 RDH11 TRAM1 POLDIP3 NCK1 TBP TOR1AIP1 CTHRC1 TAX1BP1 KMT2E CD151 SFPQ ASPH GUSB VWA1 IL6ST LZIC NARF SKIC8 COX7A2 COL1A1 VARS2 CLDND1 THBS3 CERS4 AARS1 BCCIP ACADM FHOD1 HSPA4 EGLN1 GMPR2 OGA NUCB2 APOE GMPS SNX5 CAV2 SPOUT1 ELOC NUP214 BCLAF1 LONP2 COL9A1 ASS1 C1orf50 ARPC1A DNAJC3 SCARB2 PALLD ABI3BP HAS2 NOP58 COL1A2 DAB2 ECI2 PFKL LDLR ARFGEF2 YIPF5 NASP RPS13 SDHA UAP1 SDK2 EXT2 AVL9 CIRBP HP1BP3 SNX21 TMBIM6 NDUFA3 RPS3 FXYD6-FXYD2 BNIP1 CAND1 YPEL5 KLHL24 MCTS1 PTPRE RAB9A SKIL SKIC2 KPNA4 CASP3 POFUT2 TMEM184B SEPTIN7 TSPAN4 SETD5 FXR1 COMMD1 PDE4B ZCCHC10 HACL1 SOAT1 PRDM2 PRPSAP2 PSMA1 CCT7 STARD10 ATP2B4 DNAJC7 PDE8A PDCD6IP OSBPL2 PLXNA3 PLOD1 RAB5A MGRN1 UBA2 AEBP2 EIF2AK3 ERC1 CSNK1A1 NONO SOX5 XYLT1 MALSU1 SREBF2 GOLPH3 WDR45B MYL6 GTF2A2 MARK3 CHI3L1 HIF1A USP11 SERINC1 BRD2 SEC31A HNRNPA2B1 CENPF COL9A3 DMPK RPL30 AZIN1 GTF3C1 FIP1L1 PAPSS1 NT5E TMEM50A PTRH2 SLC31A1 SLC35A2 SNAP47 USP53 RPL18 TACC2 SMARCD1 ARFGAP3 QSOX1 HIPK3 RBL2 AHCY PRKAR1A MOXD1 MAST4 HOOK3 RPN2 COL27A1 COL16A1 APP SURF4 NDUFC1 TNK2 AFG3L2 PTPN12 OXCT1 CCT8 CHI3L2 PCBP4 TUFM ANXA5 SPP1 MLF1 ADAM9 MARCHF6 OTUB1 SAMD4A TLN1 DPF2 DDR2 CCDC12 SNRNP70 OCIAD1 SENP6 RRM1 OPTN TIMP1 NACA B4GALNT3 UBQLN1 HNRNPM ATF4 SLC35B1 LDHA VPS29 MED15 CNMD CD44 GNL3 PRRC2C IP6K2 TARDBP BIN3 PRRC2A MTMR2 CLK1 POMGNT1 CSPG4 BECN1 UTP18 SRP72 ABCF3 PYGL CSNK1G3 COASY SLC38A2 SMC3 VEZT ENTPD6 UBE2L3 GALNT18 TNS1 IQGAP1 FOSB SEPTIN10 AGAP3 ZC3H11A MTA1 PAM HADHB TPD52L2 NDUFS4 TBCA COL2A1 COLGALT1 PODXL SEMA4B FAM177A1 COL9A2 ELN TYMS COL3A1 RNF114 BMP6 ARPC2 SF3B1 CEBPZ CKAP5 ARHGEF40 PSMD3 FAM162A KDM2A DNAJC5 VAV2 ARID5A GAPDH ATP5MK SLC4A7 VCP RBPJ PSAP SRSF6 RALGDS ILK DARS1 NDUFB5 SLC25A3 BRPF1 RARG PLOD3 GNB1 POLR3D RWDD1 NDUFB9 CFB CNST ATP6V0B TGFB1I1 SLC29A1 RPS14 KANK1 SIPA1L1 MTSS2 EIF3I INPPL1 SRPX2 CLIP2 TRIO PPP1CB TMEM123 ARF4 ILKAP EIF4A2 TCF25 RPS18 BCAR1 KCTD3
Column: pgen.1006307.s005.xlsx-SE-GeneID
Caption: exon (SE) events, including 412 exon exclusions and 353 exon inclusions (Fig 7A and **S3 Table**)  Alternative splicing events in growth plate chondrocytes from case R08-269A.(XLSX)  Click here for additional data file

Genes (531): MARK3 OSMR GABPB1 SEC23A COL4A1 SF3B1 KAT6B COL16A1 ELN SENP6 ARHGEF40 BECN1 CSGALNACT1 GPBP1 PAK1IP1 SLC35B1 PLAGL1 TAPBP COXFA4L2 HP1BP3 SNRNP70 YIPF5 CNMD RBL2 PNN PHF1 TRIO SNX17 FDFT1 ENPP1 NDUFA3 THBS3 SPATS2L PLOD3 ADAM9 WSB1 GALNT18 CSNK1G3 GNB1 HUWE1 CTNND1 NARF PNPLA8 RPS6KA3 SMARCD1 SEC31A TAX1BP1 CD151 IL6ST ERC1 MLF1 YTHDC1 CCT3 GOSR2 RIOK3 SRPK2 BCAR1 COL9A3 AARS1 ATP5MK TOMM20 PODXL COL1A1 C22orf39 STARD10 TUFM SRRT MDN1 CYFIP1 TARDBP GRAMD1A MSH6 IRF1 CD55 MGRN1 NAXE CKAP5 GPAT4 COL9A2 NUP35 LLGL1 SLC16A3 SPP1 ATP2B4 TSPAN4 CCDC12 APP FLNB NUCB2 LZIC RARG NACA PSMD8 CERS4 DARS1 KLHL24 ISG20 FN1 PUF60 PSMA4 BIN1 CPNE1 SREBF1 MTHFD2 ETFA RPL10 POLDIP3 EIF4A2 RPS13 ILK PSMA1 TMEM50A KCTD3 TMEM123 PRRC2A EIF3M PER1 LONP2 PRPSAP2 CHTOP COL9A1 NT5E SULF1 GLIS3 BAX HADHB VASP SFPQ MTSS2 HNRNPA2B1 SMAD3 GMPR2 CWC25 RRM1 PCBP4 TNIP1 RDH11 RCN2 COASY PSMA3 LRRC8A SLC29A1 HERPUD1 PRDM2 PAPSS1 SAMD4A SPEN RBM19 CPQ SRPX TYMS WDR45B LDLR FAM162A MYH9 ANGPTL2 MYO5B SLC27A3 SAMD4B RPS9 EIF3I MSANTD3 BABAM1 HGS CCT8 PDE4B QSOX1 CSPG4 UBE2L3 BRPF1 ARPC2 HNRNPC COX7A2 PDCD6IP SLC25A3 SKIC2 RPL30 EHBP1L1 PRDX1 AMPD3 CDK7 ELOC ILF3 SREBF2 PSAP FXYD6 PAM DLST VPS29 PFKL SRSF6 NCK1 UBA2 HMOX1 CLDND1 VDAC3 CDC37L1 COMMD1 MLLT10 ENO1 DOCK7 LIMK1 HIF1A RPS8 TSPYL2 PRRC2C FOSB CREBBP TBCA SOX5 PLXNA3 VEGFA NUMB AZIN1 ASS1 AHCY SKIL HOOK3 TCF25 OGT HAS2 SLC38A2 SDK2 SNX5 TGFBR1 TXNL1 PHAX INF2 FBN2 OSBPL2 TENT4A POMGNT1 AFG3L2 PTCD3 OXCT1 SKIC8 CENPF TIMP1 USP11 ZCCHC10 FHL2 COPZ1 DNAJC5 HSPA4 GNL3 SCARB2 DNAJC7 HBS1L POSTN HDAC3 FADS2 DDR2 UAP1 LAMB3 CHI3L1 MFGE8 FIP1L1 MBNL2 SNX9 CAV2 IGF2R CCNI NONO PSMD2 FUNDC2 CASP3 FBLN7 GAPDH RABGGTB TPD52L2 METAP1 PALLD RNF181 BMP6 KMT2E COL11A2 PENK RBPJ ATP6V0B CAPN2 GTF3C1 RAB24 SNAP47 ASPH ZFAND5 RWDD1 SEC11A B4GALT1 COL27A1 MTMR3 FKBP10 CCT7 UTP11 MON2 ATF4 ITGA5 ISY1 RPL18 SLC20A1 EIF2AK3 P4HB KANK1 VCP TGFB1I1 PLAUR APOE AEBP2 ILKAP ARFGEF2 SURF4 TPM1 PSME2 UBQLN1 OPTN TPRA1 EGLN1 VWA1 MTA1 RNF114 GMPS ARFGAP3 GOLPH3 AGAP3 CDC16 RPLP1 NPAS2 HNRNPM HACL1 CRY1 SLC3A2 IQGAP1 ACADM MBIP POFUT2 OTUB1 GUSB LUC7L TNS1 BIN3 PDS5A BNIP1 WSB2 PPM1G SDHA ARID5A NCOA5 RPL3 UCMA UTP18 NASP KPNA4 TCTN3 VAV2 TNC REXO2 COL11A1 FHOD1 GMDS RPL13 VEZT CTHRC1 XYLT1 SAR1A PTPN12 DNAJC3 COLGALT1 REV3L SEMA4B USP53 PTRH2 SAT1 FXR1 RAB9A MAST4 TNK2 NDEL1 SMC3 TBC1D17 ARPC1A SSB TMBIM6 IP6K2 RBM39 FAR1 CIC NDUFS4 CD44 SIPA1L1 MYLIP ANXA5 ECI2 SLC35A2 NDUFB5 SCUBE2 MED12 RPS18 PCBP2 SLC31A1 ZNF3 SERINC1 TOR1AIP1 CEBPZ TM9SF3 RPN2 BCLAF1 ARIH1 FXYD1 DAD1 RPS3 CIRBP CAND1 VPS4B OGA NAP1L1 SNX21 TBP SRP72 PNPLA2 BCCIP C1orf50 SETD5 NFKBIZ ABI2 PPP2R5B ARF4 VARS2 LYRM4 NOP58 TAGLN2 MYL6 TRAPPC3 VAPA LDHA RSRC2 MTMR2 PSMC5 FHL1 CNST CHI3L2 AK2 DMPK PTPRE MRPS25 SULF2 RPS14 NDUFB9 PLEKHA4 THYN1 INPPL1 TFRC PPP1CB PRKAR1A ABI3BP POLR3D CLIP2 CRELD2 MEAF6 ZMYM2 COL3A1 TLN1 HIPK3 DSE MED15 SOAT1 TP53BP1 RPL4 KDM2A CLK1 FXYD6-FXYD2 PLOD1 COL1A2 MCTS1 ABCF3 ECRG4 EXT2 TRAM1 LSM14A CEMIP2 CSNK1A1 TMEM184B AVL9 CFB PSMD3 B4GALNT3 COPA SMARCA5 COL2A1 TACC2 FAM177A1 ANKH UBE3A DPF2 CLPX FAM120A TGFBI SRRM1 OCIAD1 RALGDS SLC4A7 GOLGA2 NDUFC1 RHOBTB3 FGFR1 GRK5 RAB34 SUPT5H BRD2 RPL24 ZC3H11A ENTPD6 P3H1 NUP214 PYGL FAM50A MOXD1 IL1R1 IFNGR2 ACAN GTF2A2 PDE8A MALSU1 SRPX2 SPOUT1 PAK1 RAB5A HNRNPR DDR1 PDLIM2 DAB2 NR4A2 YPEL5
Column: pgen.1006307.s005.xlsx-SE-geneSymbol

Genes (83): HSPG2 TIMP1 TNC ATP13A3 KLHL21 NTN1 XRCC6 ITGA10 CHI3L2 NFS1 TBC1D1 CHKA CLEC18A TRA2B RPL10 ELN MORF4L1 PDE4DIP ANP32E TPM1 LDHA CRTAP ATXN2L ZNF410 COL2A1 ERCC1 PTTG1IP MOB4 COL16A1 TNIP1 COX6C CD44 COL1A1 SUN1 GPT2 SCUBE2 PQBP1 CSGALNACT1 FARP1 PLAUR MMP3 COL9A3 EEF1D TPM2 CCNI COPZ1 MTHFD2 SMAD7 NID1 P4HA2 SPP1 IL6ST RPS8 QSOX1 HNRNPR PLAGL1 GOLGA8A PKM COL11A2 EDIL3 THBS3 HNRNPM SPATS2L NOP53 TOR1AIP1 COL27A1 WBP2 TNPO1 NDRG1 VAPA TNNT3 LTBP4 PPM1G COL11A1 TPD52L2 KDELR2 SETD5 AGPAT4 MLH1 NDEL1 PABPC4 RTKN TPM4
Column: pgen.1006307.s005.xlsx-MXE-GeneID; pgen.1006307.s005.xlsx-MXE-geneSymbol

Genes (111): HNRNPAB MICA RPL10A EEF1D MAGED1 SPAG9 LUC7L3 NDUFV2 ENG ELN YAP1 PHF1 EIF6 GPBP1 NCKAP1 COL1A2 PRMT1 RPL13 ECI2 ALDOA UBL3 STUB1 ENO1 PKD2 BTAF1 PALLD MRPL18 UBE2K ELOVL1 FGFR3 CCNG1 TCERG1 G0S2 RPL10 CCNT2 OGT ITGA10 LAMB3 CYTH2 MAST4 DDX5 ERGIC3 NOP58 SND1 DDX47 IRF2BP2 KAT8 TPM1 TUSC3 CPNE1 PPP2R2D OTUB1 B4GALNT4 IRAK2 GAS7 GSTM2 DAP3 FGF2 RPS14 LLGL1 CLK3 P4HA2 SH3BGRL3 FUS CAST REXO2 GHITM MTA1 COL14A1 ICAM1 AEBP1 UBE2D3 NRK HSPG2 COL6A2 COL12A1 YBX3 CYB5R3 TM4SF1 CREB3L2 DYNC1H1 SCUBE3 HACL2 PPP2R1A SLC25A37 PDIA3 RBM17 COL5A1 CCDC124 VPS51 MAP4K4 ZNF207 SLC25A3 DEGS1 FLNC RPL30 PDLIM4 AUP1 CIRBP HNRNPH3 FKBP10 MED12 ZSWIM8 PPP1R14C CFB COL9A1 WHR1 RPLP0 RPL38 GPI PSMA4
Column: pgen.1006307.s005.xlsx-A5SS-GeneID

Genes (113): CYB5R3 MICA CCDC124 GPI YBX3 AUP1 SPAG9 MAST4 NOP58 RBM8A FGFR3 PALLD COL5A1 ZNF207 SLC25A37 RBM17 PPP2R1A PPP1R14C STUB1 RPLP0 SND1 CPNE1 FUS TUSC3 ICAM1 NCKAP1 GHITM NDUFV2 RPL10A ECI2 KAT8 ERGIC3 UBL3 B4GALNT4 HNRNPAB TCERG1 CIRBP YAP1 COL9A1 IRF2BP2 COL14A1 SH3BGRL3 TPM1 DEGS1 WHR1 MAP4K4 DDX5 EEF1D PKD2 CFB TM4SF1 GSTM2 CCNT2 ITGA10 LAMB3 DYNC1H1 CCNG1 FKBP10 CAST EIF6 COL6A2 IRAK2 SCUBE3 GPBP1 ELN MAGED1 PPP2R2D HACL2 FGF2 VPS51 LLGL1 ENG SLC25A3 DDX47 ALDOA LUC7L3 HSPG2 MRPL18 OGT UBE2K PDIA3 DAP3 NRK MED12 ELOVL1 G0S2 PHF1 FLNC PRMT1 PSMA4 RPS14 RPL13 REXO2 RPL38 RPL10 ZSWIM8 CYTH2 GAS7 MTA1 PDLIM4 AEBP1 BTAF1 CWC25 CREB3L2 COL1A2 HNRNPH3 CLK3 UBE2D3 OTUB1 P4HA2 COL12A1 ENO1 RPL30
Column: pgen.1006307.s005.xlsx-A5SS-geneSymbol

Genes (211): CHI3L2 RPS10-NUDT3 LAMB3 IMPDH2 NAP1L1 RPLP0 CAMK2D SETD5 ANP32B SESN2 GCN1 KDM5B SLC35B1 PMPCB SF3B1 FXR2 PPP3R1 HDAC5 SELENOM DYNLT3 NFKBIZ KDM6B CRLS1 RSRC2 CST3 DIAPH1 EDIL3 HSPA5 PPM1G ATP2C1 SLC25A3 RPL3 FARP1 MAST2 MTPAP WWP2 RPL36 EIF3K IDH3B CTTN CLK2 SMOX HSF1 SRRM1 ASNS DPM1 CDC50A RTF2 PRPF40A RPL10 SLC12A4 MATN1 POFUT2 COPS3 UXS1 RPL10A BZW2 RPS11 UBA1 CD83 FAM193A LIMS1 NUCB1 CCDC47 SFPQ MMP1 NFIX P3H1 WIPI2 STRN4 FBLN1 DENND5A UGDH PSMA1 XAB2 RPS6KB1 GNL3 RPS12 PLXNB2 MOV10 PFN1 OTUD5 TNC ISG20 TLE5 COL27A1 IL1R1 COL5A2 RPS8 CNOT3 WASF2 NR2C2AP SNRNP70 COL9A1 TNIP1 GLYR1 EMILIN1 SLMAP PHF2 PDIA4 ABI2 PLEKHM2 CIB1 RAB18 PPP1R8 FBRSL1 SMARCC1 KDM5C USP33 CLK3 LGMN GTF2F1 ACTN4 METAP1 COL4A2 PLOD3 SLC43A3 HNRNPH1 DDIT3 EEF1G FXR1 NPR2 CFAP36 SAP30BP ADGRG1 OGN GALE RPL32 XPO6 BEX3 CHI3L1 GPBP1 RSRP1 MAPKAPK2 SKIC2 TWSG1 PIEZO1 WSB1 RPS5 GAS7 COL3A1 CD151 PLOD2 ATXN2L RPS9 ENPP1 COL1A2 COXFA4 STAU1 SERPINE1 COL18A1 PSAP HABP4 SNUPN ABI1 MRC2 ANXA6 CALR RAB2A PXN ITPR3 NFKB2 C1S MYL12B DDOST MYL6 TPM1 COL15A1 ABI3BP HDAC7 CAPN6 CFB LRRFIP1 LDHB ATP6V0B SLC35A2 ENY2 KANK1 COL11A1 CARS1 CTDNEP1 LSM14A CCNL1 TGFBI NME2 CTNNAL1 FN1 SNX5 MED8 SBDS COL11A2 PRRC2A PPP4R3A CRY1 PER1 SCARB2 NFE2L2 ACTG1 FAM50A JMJD1C SMIM15 TXNDC12 KDM7A LTBP4 RPL13 ARHGEF40 ITGA5 CHD1L CDO1 RIPOR1 HMCES
Column: pgen.1006307.s005.xlsx-A3SS-GeneID

Genes (215): COL27A1 RPS12 LRRFIP1 UBA1 GAS7 SFPQ CD151 EIF3K ATP2C1 COL15A1 ASNS JMJD1C KDM7A SCARB2 MYL6 SKIC2 HABP4 ANXA6 HMCES FN1 USP33 ANP32B SLMAP COL1A2 NFKB2 DDIT3 RAB18 LIMS1 RPL36 CDO1 COPS3 ADGRG1 ARHGEF40 XAB2 FBRSL1 GPS2 KDM5C GCN1 PRRC2A FXR1 RPL3 CRLS1 CFAP36 HSPA5 PSAP TGFBI RPS9 ITPR3 FBLN1 SLC35B1 GLYR1 CTDNEP1 SAP30BP CALR CHI3L2 WWP2 LSM14A ABI3BP CCDC47 TWSG1 LGMN RPS8 MATN1 FAM50A STAU1 MTPAP NFIX CTNNAL1 TNC COL11A2 METAP1 PER1 COL3A1 CARS1 SLC25A10 DYNLT3 GPBP1 CLK2 PLEKHM2 NCOA4 ACTN4 COL18A1 IL1R1 NFKBIZ BZW2 IMPDH2 CD83 CLK3 SESN2 PPM1G ENY2 PPP3R1 MSANTD3-TMEFF1 CTTN SLC12A4 ABI2 PHF2 CIB1 GALE SMARCC1 MOV10 MAST2 RPL10A OTUD5 COL11A1 TPM1 CAPN6 ATP6V0B SLC43A3 P3H1 SLC25A3 CDC50A MRC2 EEF1G COL4A2 CRY1 LAMB3 SMOX NAP1L1 CCNL1 WIPI2 COL9A1 FARP1 RPS6KB1 UGDH RTF2 RPL13 BEX3 DPM1 NUCB1 SNX5 SBDS PLOD3 RSRP1 KDM6B HDAC5 SOD2 LDHB SNRNP70 OGN DENND5A HNRNPH1 SERPINE1 HSF1 ENPP1 PSMA1 PRPF40A MAPKAPK2 EMILIN1 SRRM1 WSB1 PLOD2 PFN1 GTF2F1 PPP4R3A SMIM15 LTBP4 UXS1 CAMK2D COL5A2 ISG20 POFUT2 TXNDC12 DDOST ACTG1 RPS5 PDIA4 RPLP0 PXN NFE2L2 COXFA4 SF3B1 FXR2 FAM193A MMP1 SETD5 IDH3B KDM5B HDAC7 CHD1L RIPOR1 MED8 RPL32 PIEZO1 XPO6 CST3 EDIL3 C1S NR2C2AP SNUPN PLXNB2 MYL12B SELENOM PMPCB NME1-NME2 NPR2 RAB2A GNL3 KANK1 DIAPH1 ITGA5 CHI3L1 ATXN2L ABI1 CFB STRN4 RPS11 PPP1R8 TNIP1 RPL10 WASF2 SLC35A2 CNOT3 RSRC2 TLE5
Column: pgen.1006307.s005.xlsx-A3SS-geneSymbol

Genes (200): TRMT112 UBC DXO RBM3 IRAK1 CDK5RAP3 GPI JMJD7-PLA2G4B TRMT1 MAGED2 INTS11 CTPS1 FN1 DDX5 RPS9 BIRC2 SMYD2 UNC50 THOP1 DDX47 WDR55 NFE2L2 FASTKD4 SLC44A2 GNL3 ALDOA HNRNPAB YBX3 HDAC3 EEF1D ATF4 ILF3 ARL16 CENPT ST3GAL1 COL6A1 REX1BD THAP7 TMEM147 CRTC2 ITPRID2 RABGGTB HRAS NDUFA10 RPAIN NOP56 STUB1 ATXN2L RPL10A RRAS EDC4 RPL10 UCKL1 RMP64 PSMA1 MVD NDUFS3 E2F4 KMT2C VPS51 CIAO1 SLC52A2 GTF2F1 POMGNT1 RPL13 TRIM28 NFATC4 CYTH2 JTB RPL36 WDR46 GRK2 PABPC1 PLPP5 TPT1 KTN1 NAGK EIF4A1 MARS1 CHKB NELFE CPSF7 RIOK3 MKRN1 ABCD4 SRSF7 FXR1 NDUFB10 RSRC2 FUS EIF2B5 TRMU TRIO RGL2 PREB HNRNPH3 ARHGAP21 ACADVL PHB2 TMEM41B RMND5B SLC12A4 MYL6 U2AF1L4 NT5C TSLIG2 RBMX RACK1 MINK1 COL11A1 PRPF31 ZNF160 AUP1 RGS3 GALE HNRNPH1 MCM7 BAZ2A SRSF5 DMAC2 ZWINT ANAPC5 TSPYL2 HGS EXOSC9 IDH3B IMPDH2 RPL31 STING1 PAN2 PSMB4 CBS PDLIM4 DDIT3 RPS6KB2 COL1A1 CHCHD7 RPL3 ARL6IP4 GRINA SGSM2 RHOT2 EEF1B2 WDR11 HCFC1R1 CPNE1 RPP21 AAMP ARMCX6 PLAGL1 RAVER1 COL11A2 NPR2 SMOX MAP7D1 WHR1 ATP6V0B PQBP1 SYVN1 RPL13A CARS1 SGSM3 MPDU1 RALGDS RPS8 NCAPH2 QTRT1 PLK3 AMZ2 BRD2 NDUFV1 ZNF83 EIF4A2 RNF123 SFT2D1 ABTB1 MRPS22 TEPSIN MICALL2 SEC14L1 RPS18 GRSF1 DDX27 RSRP1 CLK1 VIM UBXN1 RPS11 SHMT2 PIP4P1 GPS2 BTF3 MPRIP COL3A1 FASTK VPS28 RPL4 SAT2 SLC25A39 FTH1
Column: pgen.1006307.s005.xlsx-RI-GeneID

Genes (200): NFE2L2 RPS6KB2 WDR55 COL11A1 NPR2 RSRP1 HRAS SMOX U2AF1L4 SMYD2 NOP56 SGSM3 SLC44A2 EEF1B2 BAZ2A VPS51 PHB2 CARS1 ATF4 WHR1 AAMP BRD2 DDX5 RPP21 FXR1 RGL2 ABCD4 PLAGL1 CYTH2 PSMB4 THAP7 EIF4A2 UCKL1 ARMCX6 RPL10A RPL31 MINK1 E2F4 GPI CBS JTB VIM ITPRID2 CENPT MICALL2 RPL13A RPS18 TEPSIN SOD2 POMGNT1 TRIM28 FN1 FTH1 DXO ILF3 RSRC2 COL11A2 RBM3 MVD UBXN1 RGS3 RIOK3 HNRNPH1 RMP64 PDLIM4 ACADVL GRSF1 TRMU ALDOA RALGDS CHCHD7 EEF1D RPL4 SRSF5 UBC ZNF160 NFATC4 PABPC1 WDR46 EXOSC9 PRPF31 DDX27 RBMX RHOT2 THOP1 CDK5RAP3 ARL6IP4 TRMT1 EDC4 JMJD7-PLA2G4B ANAPC5 SGSM2 STING1 HNRNPH3 DMAC2 ATP6V0B INTS11 PSMA1 PQBP1 RPAIN BTF3 RMND5B KMT2C GTF2F1 HCFC1R1 MYL6 HNRNPAB RPL3 TMEM41B GALE MAP7D1 ARL16 EIF2B5 QTRT1 CLK1 SFT2D1 ABTB1 NT5C RPS11 PLPP5 CTPS1 EIF4A1 SLC25A39 KTN1 SLC52A2 NAGK AMZ2 MRPS22 PAN2 SLC12A4 STUB1 RRAS NDUFA10 ZWINT RPS8 TSLIG2 PREB TRIO CIAO1 REX1BD GRINA FASTK HGS ARHGAP21 MAGED2 FASTKD4 YBX3 MKRN1 MPRIP SYVN1 MCM7 NCAPH2 GRK2 RPS9 HDAC3 FUS UNC50 AUP1 RPL36 DDX47 TMEM147 SHMT2 MPDU1 CPNE1 VPS28 IRAK1 TRMT112 IDH3B RNF123 DDIT3 GPS2 NDUFS3 IMPDH2 ZNF83 WDR11 TPT1 NDUFB10 PIP4P1 TSPYL2 COL6A1 ATXN2L NDUFV1 RACK1 RAVER1 COL1A1 CPSF7 RABGGTB SRSF7 PLK3 BIRC2 RPL13 CHKB GNL3 NELFE CRTC2 SAT2 ST3GAL1 SEC14L1 RPL10 COL3A1
Column: pgen.1006307.s005.xlsx-RI-geneSymbol

Paper: PMC5021280
